Paper: PMC9802580
Source: Rummagene, which extracts columns of genes from supplementary tables. Genes are given as human symbols even where the study used another organism, and not in the table's order.

Column: Data_Sheet_1.xlsx-Table_S1-Supplementary_Table_1_List_of_kinases_associated_with_ALS
Caption: the literature search. Finally, a list of 62 (21 + 41) kinases was prepared (**Supplementary Table S1**)  Click here for additional data file
Genes (47): EIF2AK2, CLP1, MOK, EPHA4, TTBK1, FYN, LRRK2, JAK3, TBK1, ULK1, AKT1, HIPK2, TTBK2, PINK1, PRKDC, MAPK9, RPS6KB1, EIF2AK3, ERBB4, NTRK2, MAP3K5, PTK2, RIPK1, NTRK1, ERN1, ROCK2, MAPK3, PGK1, MAPK12, FGGY, RPS6KB2, MTOR, SRC, MAP2K5, PRRT2, PIKFYVE, CDC7, NEK1, RACK1, CHKB, CDK5, MUSK, MAPK8, GSK3A, GSK3B, ATR, EPHB1

Column: Data_Sheet_1.xlsx-Table_S2-Supplementary_Table_2_Disease-Kinase_interaction_Table; Data_Sheet_1.xlsx-Table_S3-Supplementary_Table_3_Toplogical_protperties_of_the_selected_kinases_in_the_network; Data_Sheet_1.xlsx-Table_S5-Supplementary_Table_5_miRNA-kinase_interaction_Table
Caption: the literature search. Finally, a list of 62 (21 + 41) kinases was prepared (**Supplementary Table S1**)  Click here for additional data file
Genes (36): HIPK2, CLP1, EPHA4, NTRK1, TTBK2, NEK1, CDK5, MUSK, PINK1, TBK1, GSK3A, CHKB, LRRK2, ROCK2, EPHB1, RACK1, ATR, MAPK3, FGGY, SRC, JAK3, RIPK1, PGK1, AKT1, EIF2AK2, NTRK2, PTK2, MTOR, FYN, ERN1, GSK3B, ERBB4, MOK, PIKFYVE, ULK1, TTBK1

Column: Data_Sheet_1.xlsx-Table_S7-Supplementary_Table_7_Drug-kinase_interaction_Table
Caption: the literature search. Finally, a list of 62 (21 + 41) kinases was prepared (**Supplementary Table S1**)  Click here for additional data file
Genes (25): CDK5, GSK3B, AKT1, PIKFYVE, MUSK, ROCK2, TBK1, MTOR, LRRK2, ERBB4, EIF2AK2, JAK3, PTK2, MAPK3, EPHB1, HIPK2, RIPK1, GSK3A, FYN, SRC, EPHA4, ATR, NTRK2, PGK1, NTRK1
